Gene lists read by software from the paper's tables and supplementary files (Rummagene). Names were converted to human gene symbols, whatever the organism studied; row order is not kept.

Genes (14): MTF1 SLC30A10 SLC30A2 SLC30A5 SLC30A7 SLC30A8 SLC39A10 SLC39A11 SLC39A12 SLC39A2 SLC39A3 SLC39A6 SLC39A8 SLC39A9
Column: pone.0166100.s001.docx-0-Symbol
Caption: The accession numbers used for primer design are shown in **S1 Table**  The accession numbers used for quantitative real-time polymerase chain reaction primer design.The represented symbols are as follows: ZnT, zinc transporter; ZIP, Zrt-, Irt-like proteins; BACT, ß-actin; MTF-1, metal transcriptional factor-1; HMOX-1, heme oxygenase-1.(DOCX)  Click here for additional data file

Paper: PMC5094758
